Paper: PMC4247356
Source: Rummagene, which extracts columns of genes from supplementary tables. Genes are given as human symbols even where the study used another organism, and not in the table's order.

Column: mmc4.docx-0-Gene_Symbol
Caption: Supplementary_Doc2List of differentially expressed genes depicting statistical and biological significance
Genes (146): IGIP, H2AC19, SLFN5, KLHL28, HACE1, LEAP2, SPMIP10, PCYOX1L, ZNF398, NFE2L3, TEX14, MBNL2, C11orf96, KLRC1, TAF6L, KRTAP21-1, DNAJC10, GLIPR1, TMEM165, C10orf143, AFG3L2, PAQR6, DCAF4L1, PSME4, APOLD1, TMEM169, NSUN6, UBLCP1, OGFRL1, PLGLB1, HMGCL, FCER1G, TMEM31, STT3B, SCG5, FAM90A1, RASA1, AOC2, COX19, CLTC, C1orf56, OPN3, FNDC3A, NOX1, NMRK1, C1orf162, ZNF134, H2BC21, REEP5, THAP10, AP5M1, UBA3, ZC2HC1A, TMEM187, CCDC82, ZNF547, DDHD1, PAK6, DYRK3, LRRC66, LRRC69, TICAM2, XPO5, GGPS1, TYMS, CLN5, FAM149B1, AP4S1, SAT1, SERPINI1, ZNF510, ELAC1, STK35, CLEC3B, KRCC1, LSMEM1, C11orf68, SDCCAG8, C12orf60, ZNF596, ATAD1, NUDT17, CEP295, COXFA4L3, UCN, GNRH1, RB1CC1, CRYGS, AMY1A, PPP1R12A, PJVK, HSPA2, LRTM3, CDKL3, ZNF426, MMS19, IFNA5, C17orf67, CYP27B1, EXOC8, TMEM129, ACOT13, SDHAF4, GCNA, SCAND3, IL9R, MAP3K4, ZFAND5, PLAC8L1, MASP2, PLGLB2, ANKRA2, ALDH8A1, CTSK, TSC22D2, CCDC181, FAM209A, AMPD1, CIBAR1, ISG20L2, HEXIM1, AMDHD1, ADCY3, DNAJA4, LRRC39, DDB2, TOB1, MCL1, TREX1, TOR1AIP1, ZNF211, CC2D1B, EOGT, PGGT1B, AMACR, PCMTD1, C1QTNF3, RSRP1, OIP5, PRR3, AOC3, TMEM223, FAM120AOS, OVGP1, VTA1, PURB
